Paper: PMC9666283
Gene lists read by software from the paper's tables and supplementary files (Rummagene). Names were converted to human gene symbols, whatever the organism studied; row order is not kept.

Column: can-16-1448.nxml--Gene
Caption: presence of the pathogenic variant N588fs*26 in BRCA2 gene. More findings are detailed in **Table 1**  NGS results of the liver sample analysisBRCA2KRASESR1MCL1RB1TP53
Genes (6): BRCA2 ESR1 KRAS MCL1 RB1 TP53
